Source: Rummagene, which extracts columns of genes from supplementary tables. Genes are given as human symbols even where the study used another organism, and not in the table's order.

Genes (1394): IGFBP6 PLXDC2 GATM CLIP1 COL14A1 DHX15 SACK1H KRT35 COCH ACTB ATP1B1 HSD17B4 UBQLN1 HBM VPS26A TM9SF4 F2 KRT77 MIF CHIA PSMB3 WARS1 PDLIM7 APOC3 PSMC5 DDX6 CHMP4B FASN PPP1R14C DYNC1I2 PARP1 VAT1 EIF4H FABP3 NDUFS3 SELP PTPRC HK1 NDUFA9 SPTB SKP1 BAHCC1 PROCR COX6B1 FABP9 RDX TACSTD2 CYB5A AMBP SORD RPS18 YTHDF3 OXSR1 EHD3 CST6 CAPZA2 ATL3 ACAT1 GBE1 IPO5 TUFM ALDH4A1 SNRPB2 CP C8A OLFML3 KRT80 SRSF9 LAMC1 MIX23 VDAC1 GFPT2 CRIP2 NUCB1 SERPINA5 NDUFS2 COPS7A PSMA3 PGRMC2 GALK1 HPRT1 YWHAG COPG1 AP1G1 BANF1 SCIN TPR EIF3D COPS6 H1-4 NME2 CTSA RCN2 CLTC ZNF185 GOT1 CHORDC1 KCTD12 OGDH MAPK3 FLNA DDX1 LZTFL1 KRT72 FKBP4 PREP TOMM70 SH3GL1 GLTP ATP6V1B1 RAB1B IL36RN PAFAH1B3 SEPTIN11 VBP1 ACSL1 EIF3B PPL KLK10 H2BC21 CDH1 SEC23A PYGB IDH2 ADRM1 ASPRV1 HPX PHF5A CSNK2B RPS21 NSFL1C TUBB2A RETN RPL12 CNOT2 PGAM1 CTNND1 TNRC6C EIF4A2 LRPAP1 LMCD1 COL1A1 ATP5PB IFI30 NDRG1 ATP1A1 RBP1 PSMD1 C5 TUBB PPT1 S100A12 ATP6V1G1 ABCB9 GANAB CISD2 FABP7 RPS17 PDLIM5 GLRX3 APOD VASN HGS GYG1 SCP2 ENDOD1 EEF1D KRT26 NDUFS6 MGP CLIC2 SUCLA2 ECT2L FETUB SFN STMN2 SNRPD1 TUBA1B PDCD11 NCSTN COL6A5 CTNNBIP1 KRT10 UBA2 TOM1 PPP1R13L PABPN1 PDIA3 ITIH1 F11R CDSN VCAN CDH13 ARFGAP2 SPR SF3B3 CPSF6 PSMD12 NAPA NCKAP1 F3 ATP6V1E1 PTGFRN GREM1 YBX3 ATP5F1C NDUFA12 ZNF300 TPM3 LGALS1 ITGB1 FSCN1 PI16 DDAH2 GPX1 CD44 TSC22D1 EPB41L2 LASP1 H2AZ2 CSTA HLA-DRA AIF1 HNRNPM GLOD4 NQO2 PSMB4 MECP2 RPLP1 UGDH LYPD3 MBL2 CRELD2 ERP29 ASS1 PSMD11 P4HB UGGT1 TSPO FDPS PYM1 CAV1 FGG PPIC ARCN1 SBDS SELENBP1 PCCB NUCB2 SYNE2 SGTA SULT2B1 KRT75 BIN1 EIF3L CTSZ CAVIN3 EIF4EBP1 SF1 SEC31A DENR LTA4H S100A10 DLST OLA1 C2 PSMA1 ECH1 NCCRP1 CHMP5 PGLYRP1 JUP TMEM109 CFP DSG2 NANS DRG1 STRAP GLYATL2 EIF6 NHP2 ACTR1A CTSB TPI1 CBX3 SSR1 PRPF31 USP5 MYDGF LMNA NAGA PODN TUBB6 VWF LEMD2 AHSP COPS5 SUB1 DSP MCAM CPB2 FBLN1 NECTIN4 CAPN2 LAMB3 KLK5 FERMT2 LDHA ARPC1B PON1 HRG MVP ALDH16A1 HOOK3 CYP20A1 HEBP2 PLBD2 PKHD1 NAP1L4 ERLIN2 MAPT LGALSL SEPTIN9 CALR PSPC1 RPA1 CA2 PSAP GSTM3 SERPINB10 RPS16 TXN DPP7 SEPTIN8 RBM39 TPPP3 VNN1 MGMT RRBP1 PGLS YWHAB EHD4 HSD17B10 MYH11 SNX6 KHSRP POF1B PGRMC1 XG CRABP2 C9 PGM1 TUBA1A PLBD1 DTNA LZIC ITGA5 ECM1 KRTAP3-1 TMOD3 MAN2B1 TTR SUCLG1 PSMA6 PSMB1 M6PR CTNNB1 IGFBP5 PSMC3 HSPA9 OLFML1 HSPG2 CAND1 NDUFA10 CDC37 GCLC CSRP1 HSD11B1 RGN COL1A2 TALDO1 COPS3 NME3 RHOA FARSB ADD1 ATRN ARPC5L CST3 SERBP1 SFXN1 LYVE1 ERP44 HADH BCLAF1 ITGA1 SARS1 ETHE1 CIRBP PCMT1 SPARC YARS1 PLG SSR4 TRIM28 CORO1C ISG15 ARHGDIB KPRP SEPTIN7 CTSF KRT8 EFEMP1 BZW1 EDF1 TPPP EIF4A1 TMEM74 PRDX3 CYB5B ITGB5 DDX5 AKR1B1 FERMT3 BCKDHB PTPA CFD HADHB BLTP2 KRTAP13-3 CAPG RAB5B GSPT1 SART1 RPS20 RAP1B MACF1 HNRNPR COPB1 NARS1 HNMT TXNDC5 PDLIM4 SYPL1 FAP COL6A6 CAT SMPDL3B UBE2G1 HNRNPK POSTN TTC38 STAT3 PACSIN2 PTGS1 DEK CHMP1A HDGF NIBAN2 EMD DPT GPLD1 IAH1 UFD1 FKBP3 MDH2 DBNL RPL26 MYH10 HIBCH ANXA6 EPCAM PLCD1 XPO1 DCHS1 TGFBI DSC3 CZIB FAM180B DPEP1 ALDH7A1 ENOPH1 RNASE4 G6PD PACSIN3 UCHL3 PPP2CA KRT15 PSMD5 RBM14 PSPH KTN1 XIRP2 PSMD4 TMED2 TREML1 S100A8 GPC1 SAR1A H1-3 LHPP CNPY4 AGRN EIF3G S100A1 AGER SLC25A20 CLIC3 COL17A1 ASPN DNPH1 FABP4 SRP9 CREBRF SPTA1 UCHL1 VPS29 DAGLA EEF1B2 WDR1 IDH3A CYP4X1 MRC2 DERA SNRPA CSPG4 IDH3G KLK12 PLEC TAX1BP3 ACTA2 DDB1 PPP3CA RHOG HEXIM1 SPIN4 PARK7 DDX17 TKT RPN2 RPS4X MYH14 APEH RACK1 CSNK1A1 VASP SH3GLB2 ANXA4 ARL3 ALDH6A1 TTLL12 UBXN1 HSP90B1 GPX7 ZYX GNAI2 NID2 SNRPN RPS3 MARCKSL1 FAR2 TUBB4B ACTR2 TPD52 ASAH1 TPM1 TXNL1 NDUFAB1 KHDRBS1 SF3B5 RPL8 GET3 SPTAN1 CYC1 ETF1 MAT2A IQGAP1 AIMP2 TUBB4A ADH5 MYL12B MYOC LYPD5 MINDY1 DPM1 AZU1 RPL32 SUCLG2 HSPB6 FXR1 CAPNS1 FGB LSM2 HSPA6 RPL27 ITGA2B VCP TAGLN PGM5 CORO1B QSOX1 PSMA5 HSD17B14 KRT84 GORASP2 PEPD NUDC PSMD2 IQGAP2 RIDA HDDC3 FBN1 MFAP4 AQP3 MAPK1 MT-CO2 RBMX PCBP2 MAGI1 NNT ARPP19 LOX PGM2 BCAP31 HACD3 TIMM13 ACLY TBCB PLPBP COLGALT1 CNPY3 APPL1 ANXA3 EIF5 RTN4 PCOLCE PSMF1 SPRR4 ACSL5 LAP3 GLO1 RAD23A PDIA6 QDPR RPS3A SCFD1 CLIC4 AOX1 CALD1 SWAP70 COPS2 RAB1A IGFBP4 ANPEP ALOX15 TOMM22 DMTN RHAG DDOST ASRGL1 TMED7 GLG1 CTSH LRP1 PRKCSH H2BK1 TUBA4A RARS1 PGD RETREG3 POGLUT3 CBX5 PSME3 MFGE8 FLII APOH RBBP9 SORBS3 GMFB VAPB COL12A1 DBN1 C1QA C3 C11orf58 SNCG KERA UBE2M KNG1 AHCY FGL2 PPIL1 CAPZA1 TLN1 UBE2L3 TFG CSE1L RAB2A PHB2 FUS CACNA2D1 NUDT5 RRAS KRT27 MMP2 CRAT DYNLL2 AZGP1 ADPRS RANBP1 NDRG2 MSRA EVPL GNA13 CASP3 CAPRIN1 AP2A1 IKBIP DST CFDP1 CNRIP1 MYO1C MFAP5 MYH9 BLMH SLC2A1 HSP90AB1 SLC25A11 KPNB1 HNRNPU TECR ARHGDIA KRT71 PLTP SYNCRIP RAB7A NPC2 CPPED1 ELOC STOML2 AHNAK ACTR1B EIF1AX C6 EPS8L2 APMAP KRTAP11-1 EPS15L1 VARS1 C1QBP S100A2 GAA LTF ZNF326 VIM CRABP1 ITGA6 LGMN SRI SPINK9 LSM3 GPR142 ACTN4 REEP5 ESYT1 CYFIP1 EIF3I TWF2 SVBP PHPT1 UQCRC1 LPP CCT8 HEBP1 PAFAH1B1 PPFIBP2 ADI1 CLINT1 ANK1 UROD NASP P4HA2 KRT85 RTCA RUVBL2 ACACA VPS26C GC ACTN1 TCP1 GPX3 C1R CAVIN2 DHCR7 JPT2 S100B CRYAB KRT79 FAM114A1 PLEK SEPTIN2 TNS1 APOE EPB42 EFHD2 PRKAR1A TBCC TTC1 PSMA4 AKR1A1 GJA1 MT4 ACO2 CANX USO1 PTPN11 UTRN H1-2 CCAR2 NEDD8 RAB21 PROM2 ITGAV G3BP2 ABHD14B ECHS1 GAMT CSRP2 SND1 CTSV MTDH NDUFV1 PLS3 ELAVL1 LAMB1 LUC7L3 SEC14L6 SFPQ CAST HP1BP3 HSPA5 SEC61G VDAC2 ABCF1 GLB1 PSAPL1 H6PD CORO1A SHMT2 COL15A1 STIM1 KRT1 HSPB1 STAM2 DHX9 PFKL GPNMB ADIPOQ F12 COL6A3 CTSK RPL24 UBA1 SCARA5 HDAC1 HSPA1L S100A16 VSIG8 MYADM H1-5 CD34 SNX18 MAPRE2 SERPINH1 PHGDH HADHA HSPA8 UBTF SNX9 NME1 ACADVL EPRS1 SSC5D CMPK1 COL6A2 PGK1 MPST GIPC1 MRI1 SEC22B EIF4A3 ILF2 DCUN1D1 ALOX12B PCYOX1 RBM8A RNH1 FH DCN LSM8 HNRNPL HNRNPAB RPRD2 KRT5 PITPNA EPB41 ALDH1L2 NIPSNAP3A COMT DSC1 ETFA RAD23B CA4 DSG3 CBR3 SAFB VPS35 EIF1 QPCT SUN2 IDH3B LCP1 SNX5 RUVBL1 VTN FN1 DPYD FLNB CYP4B1 EPO MAP4 PSMD6 LANCL1 HSD17B12 PPP1CB PDCD6IP ARSA ALB AK2 HYI UGP2 PSME1 STOM KRT25 JCHAIN BST1 PSMB10 BCAM TPM4 LGALS3 CALU MGAM SAE1 LAMP2 PAWR SNRPD3 PARVA KLK6 TGM2 SPINK5 MYL9 RALY DSG1 FLNC MYOF SRSF7 YAF2 LCN2 ERMP1 ISYNA1 AKAP12 CNOT12 RAP1A THY1 GBA1 ILK ANXA11 KRT4 PON3 EZR ABLIM1 H1-0 ANP32E MYL1 PRDX4 GPS1 COX17 HSPD1 KRT19 LAMA4 COPB2 RAB6A SLC25A6 CNN3 DPYSL3 CS SORBS1 HMCN1 WDR35 PRDX5 CGREF1 PKP1 S100A13 UQCRC2 PPP6C MACROD1 S100A14 HYPK U2AF2 PCP4 RBP4 H1-1 CAVIN1 DNM2 CHI3L1 NSD3 PRXL2A SRP72 RPL21 PDCD4 ALDH1A1 ARL1 MYL6B EWSR1 CD109 DAD1 C8B EIF2S1 YWHAH ITGB4 KRT14 PLIN2 GNG12 PTGR1 PSMD3 KRT82 SRRT AP1B1 ADIRF GALM NPEPPS PGGHG PURA SLC4A1 PSMA7 DCLK1 H2AC21 HDGFL3 OGN SOD3 DCTN6 STUB1 LAMP1 SLC25A3 PKM GOT2 KLK7 CDV3 CARHSP1 SRSF2 EHD2 TFAM EPHX1 RAB14 G3BP1 COL5A2 CTSC CD163 KIF5B CCT5 SF3B1 TXNRD1 SRM AK1 CPNE1 ACAD9 DSTN IMPDH2 DLD SNX1 CNN1 DES COX5B DBI RTRAF RCSD1 RPLP0 FSTL1 PCNA MTPN LRRC47 PURB GNB2 AHSG PPIB TBCA SH3BGRL3 EGFR BASP1 EIF3H ANXA1 PSORS1C2 HDLBP CKB ALCAM GSDMA ALOX5 FKBP10 RALA MTCH2 CRK ABI3BP CCT7 NXN STBD1 HNRNPD SNTB2 PSMB5 IGFBP7 HSP90AA1 EIF4G1 PPA1 SELENOM PRRX1 PSAT1 LMNB1 DYNC1LI2 NRAS DYNC1LI1 IMMT RPL17-C18orf32 POGZ RBBP7 SRGN BAG3 RCC2 ECHDC1 CDH17 CLNS1A MSN SERPINF2 ACAA2 PCBP1 CBFB PTBP1 RAC1 SPTBN1 PSMD10 CD9 EIF3A ITIH4 SLC3A2 PFKP RPS5 PALM SMARCE1 MACROH2A1 HAGH MYLK CPNE3 FBP2 DCPS LTBP4 SERPINB5 RPSA IST1 PICALM GARS1 COPA TCHHL1 TPD52L2 UQCRFS1 CACYBP DDX39B CRP FMOD TXLNA ZNF268 CTNNA1 ATP5F1D NOP56 ACTG1 C1orf116 MARCKS COL11A2 TFF2 NAXD LRRC59 NDUFS1 TF PPP1R12A TIMP1 STX7 CTTN TMOD2 PDAP1 CHTOP TMBIM1 LETM1 S100A11 APRT PABPC1 CUTA RPS7 ACO1 PLPP1 SCPEP1 ATP5F1B FARSA CCT3 GSTA4 HMGN4 SDC1 NDUFA8 VCL NRBP1 STT3B RAB10 CNP RBM3 ACAA1 RSU1 EMILIN1 DPP3 ITGB6 PAFAH1B2 PSMB2 TARS1 MPO MAP1B UBE2I BGN FKBP11 KPLCE PYCARD PRKAR2A NIBAN1 RCN3 LBH PPP1CA SUPT16H CCT2 CD81 HYOU1 TSN FTH1 RPLP2 HNRNPH1 PSMC2 DCTN2 FN3KRP PPBP PRPF8 BCL2L13 C7 ANXA5 TWF1 SOD1 PRKACA NUMA1 TMPO ASL AP2M1 COTL1 LAMC2 CLTB CMBL KRT7 SLC25A4 RAB18 EPHX2 KIAA1217 DNASE2 FKBP7 ASPH RPL36 GSS MRRF CASP14 HSPA2 CD276 VAMP3 PAPLN SH3BGRL GDI1 HNRNPA0 TXNDC17 LXN MRC1 MESD DDX31 SRPRB TCOF1 HARS1 NMT1 LMOD1 API5 BCAT2 TRIM29 F9 FIS1 GP1BB MOB1B CHIC2 GNPNAT1 SBSN OSTF1 CKAP4 SERPINA10 SLC44A2 TNPO1 S100A3 LRRFIP2 PLIN4 DPYSL2 PFDN6 MTAP ALYREF ALDOC TMX4 PCP4L1 ANK3 NAXE CALML5 ARPC4 CNDP2 PSMC4 EEA1 ENSA BLVRB SMTN SERPINA12 OSGEP DYNLRB1 TARDBP KATNAL2 PRPF19 GRN RER1 ARL8A THRAP3 PTGES3 NEFM CETN2 C1QB AP2A2 ABI1 PSME2 SPTBN2 LIN7C CHCHD3 CTSS DAG1 APOB SURF4 DNPEP PSMC1 PDIA4 SGSH CUL3 ATP6V1A DYNC1H1 PTDSS2 GMPR2 NID1 AEBP1 CLIC1 IMPA1 ADD3 KRTDAP LMNB2 RPS15A ENO2 CRYL1 S100A4 NPTN PLIN3 CAPN1 TMED10 PRELP GALNS PSMD7 SERPINB1 LMAN2 F13A1 DARS1 MPZ MGST1 P3H1 ALAD LRRN4CL PYGL MANF FKBP9
Column: 12864_2022_8422_MOESM2_ESM.xlsx-Supplementary_Table_S2-Unnamed_7
Caption: of skin tissues from Tibetan cashmere goats using label-free quantification proteomics. A total of 1**2**  Additional file 2: Table S2. Overview of proteins identification information

Paper: PMC8903710
